Paper: PMC12524438
Gene lists read by software from the paper's tables and supplementary files (Rummagene). Names were converted to human gene symbols, whatever the organism studied; row order is not kept.

Column: ijms-26-09451.nxml-Table_1-Gene
Genes (8): CLDN5, JAM3, CLDN1, OCLN, JAM2, CLDN4, CTNNB1, CDH1
